Paper: PMC6330298 (part 1 of 3)
Gene lists read by software from the paper's tables and supplementary files (Rummagene). Names were converted to human gene symbols, whatever the organism studied; row order is not kept.

Column: fphar-09-01460.nxml--Gene_name
Caption: IL17F and is considered a signature transcription factor of these cells (Crome et al., **2**)  Literature-validated Th17 signature genes (from Ciofani et al., 2012) selected from the significantly differentially expressed (DE) genes after digoxin treatment in Th17 cells determined using RNA-seqAHRCCR4CCR6CSF2DEF6EBI3FOSL2IL10IL17AIL17FIL21IL22IL23RKSR1NDFIP1NFKB1PTGER4RBPJSIGIRRSTAT3TGFBR2TNFRSF8TXKVDR
Genes (24): AHR, CCR4, CCR6, CSF2, DEF6, EBI3, FOSL2, IL10, IL17A, IL17F, IL21, IL22, IL23R, KSR1, NDFIP1, NFKB1, PTGER4, RBPJ, SIGIRR, STAT3, TGFBR2, TNFRSF8, TXK, VDR

Column: Table_2.XLS-DeSeq-gene
Caption: IL17F and is considered a signature transcription factor of these cells (Crome et al., **2**)  Click here for additional data file
Genes (1735): AACS, ABCA10, ABCC4, ABHD1, ABI2, ABRACL, ABTB1, ABTB2, ACBD7, ACCS, ACE, ACKR3, ACO2, ACRV1, ACSL6, ACSM3, ACTL6A, ACTN4, ADAMTS13, ADAMTS7, ADCY4, ADGRB1, ADGRE1, ADGRE5, ADGRL1, ADI1, ADTRP, AEBP1, AEN, AFAP1L2, AFF3, AFG2A, AGBL2, AGMAT, AGPAT4, AGPAT5, AHCY, AHI1, AHNAK, AHR, AIFM2, AIFM3, AIMP2, AK5, AK6, AKAP7, ALCAM, ALG1L2, ALOX15B, ALS2CL, ALYREF, AMD1, AMN, AMPD3, AMY2B, AMZ1, ANK2, ANKAR, ANKRD1, ANKRD24, ANKRD31, ANKRD33B, ANKRD42, ANKRD55, ANKRD6, ANLN, ANO9, ANP32E, ANTXR1, ANXA2R, ANXA5, APBB3, APOBEC3B, APOBR, APOD, APOO, ARAP3, AREG, ARHGAP18, ARHGAP20, ARHGAP4, ARHGDIA, ARHGEF25, ARHGEF6, ARL6, ARL6IP1, ARL6IP6, ARL8B, ARMC2, ARMC6, ARMCX1, ARMH1, ARPP19, ARRB1, ARRDC3, ARRDC5, ARSG, ASB13, ASCC1, ASCC3, ASF1B, ASPM, ASS1, ATAD1, ATAD2, ATAD3A, ATAD5, ATF3, ATF7IP2, ATG9B, ATP13A3, ATP1A1, ATP1B1, ATP1B3, ATP2A2, ATP5F1B, ATP5MC3, ATP5MK, ATP5PF, ATP6V0C, ATP6V1E1, ATP6V1E2, ATP7A, ATP8A1, ATP8A2, ATP8B3, AURKA, AURKB, B3GNT2, B4GALNT2, B9D2, BACC1, BASP1, BATF3, BAX, BBC3, BCAP29, BCAR3, BCAT1, BCL2L1, BCL2L2-PABPN1, BEND5, BEX3, BHLHE40, BIN2, BIRC5, BLOC1S1, BLOC1S2, BLTP3B, BMAL2, BORCS7, BPNT2, BRCA1, BRCA2, BRI3BP, BRIP1, BSG, BTBD3, BTBD8, BTLA, BUB1, BUB1B, BYSL, BZW1, C10orf105, C12orf57, C16orf86, C17orf100, C17orf107, C17orf67, C19orf53, C1GALT1C1, C1QTNF6, C1R, C1RL, C2orf92, C3orf18, C3orf52, C5orf15, C9orf40, CA6, CAB39L, CACNA1F, CACNA1H, CACNA1I, CALCOCO1, CALD1, CALU, CAMK1, CAMKV, CAPN3, CAPN5, CAPRIN1, CAPS, CARF, CARMIL1, CARNS1, CASTOR1, CATSPERE, CAV1, CAVIN3, CBS, CBX4, CCDC124, CCDC141, CCDC150, CCDC159, CCDC167, CCDC184, CCDC188, CCDC40, CCDC47, CCDC69, CCDC86, CCDC92B, CCDC9B, CCL17, CCL19, CCNA2, CCNB1, CCNB2, CCNE1, CCNE2, CCNF, CCR2, CCR3, CCR4, CCR6, CCT2, CCT5, CCT7, CD101, CD109, CD151, CD200, CD248, CD320, CD40LG, CD48, CD55, CD59, CD69, CD7, CD70, CD83, CDC14A, CDC20, CDC25A, CDC25B, CDC42EP1, CDC45, CDC50A, CDC6, CDCA2, CDCA3, CDCA5, CDCA8, CDH23, CDH24, CDHR1, CDHR3, CDK1, CDK2, CDK2AP1, CDK2AP2, CDK4, CDK6, CDKN2B, CDKN3, CDNF, CDRT4, CDT1, CDYL2, CEACAM4, CEND1, CENPA, CENPE, CENPF, CENPH, CENPM, CENPN, CENPP, CEP112, CEP152, CEP97, CFAP119, CFAP20, CFAP70, CFAP91, CFP, CHAC2, CHAF1A, CHCHD1, CHCHD2, CHCHD3, CHDH, CHEK1, CHN1, CHPF, CHRNA5, CHRNA6, CHST7, CIAO2B, CIITA, CILK1, CIMAP3, CISD2, CIT, CKAP2L, CKAP4, CKLF, CKS1B, CKS2, CLC, CLCN5, CLDN12, CLDN7, CLEC17A, CLEC6A, CLMB, CLN6, CLPB, CLPTM1, CLSPN, CMC2, CMTM6, CMTM8, CNIH2, CNN2, CNTF, COA7, COCH, COG4, COL15A1, COL18A1, COL6A2, COLQ, COMTD1, COPB1, COPS9, COX17, COX5A, COX6A1, COX6C, COX7A2, COX7B, COX8A, COXFA4, CPM, CPNE2, CPQ, CR2, CRADD, CREM, CRIP1, CRIP2, CRY1, CRYGS, CSE1L, CSF1, CSF2, CSPG5, CSRNP1, CTNNA1, CTNNAL1, CTNNB1, CTPS1, CTPS2, CUBN, CXCL12, CXCR4, CYB5B, CYBC1, CYC1, CYCS, CYGB, CYP1A1, CYP1B1, CYP20A1, CYP27B1, CYSTM1, CYTH2, CYTH4, CYTL1, D2HGDH, DAD1, DAPK2, DAZL, DBI, DBN1, DBNDD2, DCBLD1, DCHS1, DCP1A, DCT, DCTN6, DCTPP1, DDIAS, DDIT4, DDR2, DDX21, DDX39A, DEF6, DENND4A, DERL3, DHCR24, DHFR, DHRS3, DHRS7B, DIAPH3, DIP2A, DIPK1C, DLEC1, DLGAP5, DMAC2, DMD, DMRTA1, DMRTC1, DMRTC1B, DNA2, DNAAF19, DNAJA1, DNAJB9, DNAJC1, DNAJC12, DNAJC3, DNAJC4, DNAJC6, DNER, DNHD1, DOHH, DOLPP1, DONSON, DPEP2, DPH3, DPM3, DPP3, DPY19L1, DRC11, DRD2, DSEL, DTD1, DTYMK, DUS3L, DUSP4, DYNC2I2, DYNLRB1, DYRK2, DYRK3, E2F1, E2F2, E2F3, E2F7, E2F8, EBI3, EBP, ECE2, ECEL1, ECHDC2, ECI1, ECT2, EDA2R, EDAR, EDEM1, EEF1A2, EEF1E1, EEIG1, EFEMP2, EIF1, EIF1B, EIF4A3, EIF4E, EIF4EBP1, EIF5A, EIF5A2, ELAC1, ELAVL1, ELOB, ELOC, EMC7, EME1, EML1, EMP3, ENG, ENGASE, ENO1, ENO2, ENPP1, ENSA, ENTPD7, ENY2, EPB41L1, EPG5, EPHA1, EPHB4, EPHX2, EPPK1, ERBB3, ERCC6L, ERG28, ERH, ERP27, ERV3-1, ERVH48-1, ESCO2, ESPL1, ESPN, ETFA, ETNK2, ETV2, EVA1B, EVI5, EXD3, EXO1, EXTL2, EZR, F2RL1, FADS2, FAF2, FAH, FAM111B, FAM117A, FAM177A1, FAM184A, FANCA, FANCC, FANCI, FASN, FBLN5, FBP1, FBXL17, FBXL22, FBXO39, FBXO41, FBXO44, FBXO5, FCGBP, FCGR2B, FCMR, FCRL3, FDFT1, FDX2, FDXR, FEN1, FERMT2, FEZ1, FHL3, FLNA, FLVCR2, FMC1-LUC7L2, FMNL3, FMO4, FNBP1L, FNDC9, FNIP1, FOS, FOSL2, FOXM1, FOXRED2, FPGT-TNNI3K, FRMD6, FSIP1, FUNDC2, FXYD7, FZD2, FZD5, G0S2, G3BP2, GABARAP, GABBR1, GAD1, GADD45B, GAL3ST4, GALC, GALNT12, GALR2, GAPDH, GAR1, GARNL3, GAS2L3, GATA2, GBE1, GCNA, GCNT2, GDPD5, GEM, GET3, GFM1, GFOD1, GFPT1, GGH, GIMAP1-GIMAP5, GIMAP5, GIMAP7, GIMAP8, GINS1, GINS2, GINS3, GINS4, GLB1L2, GLI4, GLS, GMNN, GNG2, GNG4, GNG5, GNG7, GNGT2, GOLGA8M, GON7, GOT1, GOT2, GP5, GPA33, GPC1, GPC2, GPC3, GPC5, GPHN, GPN3, GPR137, GPR146, GPR155, GPR161, GPR183, GPR65, GPRASP1, GPRIN3, GPT, GPT2, GPX4, GRAMD1B, GRAP, GRAPL, GRB7, GRIN1, GRIN3B, GRM2, GRPEL1, GSAP, GSDMA, GSN, GSPT1, GSTM2, GTF2A2, GTF2IRD1, GTSE1, GTSF1L, GUCA1B, H1-0, H1-10, H1-2, H2AC13, H2AC25, H2AC8, H2AX, H2AZ2, H2BC11, H2BC12, H2BC13, H2BC21, H2BC4, H2BC5, H2BC9, H3-3B, H3C10, H4C8, H4C9, HACD3, HACD4, HAP1, HBS1L, HDAC10, HDAC2, HEG1, HELLS, HEMK2, HES1, HES4, HEXD, HFE, HIGD1A, HINT2, HIPK1, HIVEP1, HJURP, HLA-DOA, HLA-DPB1, HLF, HMCN1, HMGB2, HMGB3, HMGCS1, HMGN2, HMGN3, HMGN5, HMMR, HMSD, HNRNPAB, HNRNPUL1, HOXA7, HOXB3, HROB, HS3ST1, HS3ST3B1, HSD17B12, HSF2, HSF2BP, HSPA13, HSPA4, HSPA5, HSPA9, HSPBP1, HSPD1, HSPE1, HUWE1, HYI, HYLS1, ICA1L, ICAM1, ICMT, ID3, IDUA, IER3IP1, IER5, IFT56, IFT81, IGF1, IGLON5, IGSF3, IGSF9B, IKBIP, IKBKE, IL10, IL10RA, IL12RB2, IL16, IL17A, IL17F, IL21, IL22, IL23A, IL23R, IL2RA, IL3, IL4I1, ILF2, IMPDH1, IMPG2, INA, INCA1, INCENP, INO80C, INO80E, IPO11, IPO4, IPO5, IPO7, IQGAP3, IRX3, ISOC1, ITGA6, ITGAV, ITM2C, ITPR1, ITSN1, IVNS1ABP, JAG1, JUN, JUNB, JUND, KANK3, KATNAL1, KBTBD8, KCNA2, KCNAB3, KCNH1, KCNMB4, KCNQ1, KCTD3, KDELR2, KDF1, KDM6B, KDM7A, KDSR, KIF11, KIF14, KIF15, KIF18A, KIF18B, KIF1A, KIF20A, KIF20B, KIF21A, KIF23, KIF24, KIF27, KIF2C, KIF4A, KIFAP3, KIFC1, KLF2, KLF6, KLF9, KLHL22, KLHL3, KLHL34, KNL1, KPNA2, KRCC1, KRT10, KRT7, KRT79, KRTCAP2, KSR1, L3MBTL1, LACTB2, LAGE3, LAMA3, LAMC3, LAMTOR5, LARP1B, LARP4, LARS2, LASP1NB, LAX1, LDHA, LDHD, LDLRAP1, LGALS9, LHFPL6, LIME1, LIMS2, LIN52, LIN9, LINGO3, LMAN1, LMBR1, LMNA, LMNB2, LMO7, LONP1, LPAR2, LPAR6, LPIN3, LRP11, LRRC2, LRRC20, LRRC45, LRRC59, LRRN2, LSM3, LSM4, LSM5, LSM6, LSMEM1, LTAP1, LTB4R2, LTF, LYPD3, LYRM9, LYST, LZTS3, MAD2L1, MAFG, MAGOH, MAL, MAN2B2, MANF, MAP10, MAP1A, MAP2K6, MAP4K1, MAPK11, MAPK13, MAPK1IP1L, MAST2, MAST4, MASTL, MATK, MB21D2, MC1R, MCM10, MCM2, MCM4, MCM5, MCM6, MCM7, MCUR1, MDK, MDM2, MED10, MEF2D, MEGF6, MELK, METAP1D, METRNL, MGA, MICALL2, MICOS10, MID1IP1, MIEN1, MIF, MIX23, MKI67, MKX, MMGT1, MMP25, MMP28, MMRN2, MNAT1, MOB1B, MOK, MORN2, MPC2, MPDU1, MRC2, MROH6, MRPL11, MRPL12, MRPL15, MRPL16, MRPL37, MRPL49, MRPL51, MRPL54, MRPS6, MS4A14, MSL3, MST1, MT1F, MT1G, MT2A, MTCL1, MTCL2, MTHFD1, MTHFD1L, MTPAP, MTSS1, MTSS2, MXD4, MXRA8, MYADM, MYBL2, MYC, MYDGF, MYL5, MYL6, MYLK2, MYO10, MYO1D, MYO1G, MYO7B, MYOM1, MZT1, NAA15, NAA38, NABP1, NABP2, NANP, NAPA, NAXE, NBDY, NBEAL2, NCAPG, NCAPG2, NCR3LG1, NCS1, NDC80, NDFIP1, NDFIP2, NDRG2, NDUFA1, NDUFA13, NDUFA2, NDUFAB1, NDUFAF8, NDUFS1, NDUFV2, NECTIN3, NEIL2, NEIL3, NEK11, NEK2, NEK3, NEMP1, NEU1, NFE2L1, NFKB1, NFKB2, NFKBIB, NHLRC3, NHP2, NICOL1, NINJ1, NKD2, NKX3-1, NLRC3, NLRP1, NME1, NME1-NME2, NME4, NMRK1, NMT2, NOCT, NOD1, NOG, NOM1, NOP10, NOP53, NOP56, NOS3, NOXA1, NPAS2, NPC2, NPM1, NPR2, NPTX1, NR1I2, NR4A2, NR4A3, NR6A1, NRAS, NRIP3, NRM, NSMF, NSUN6, NT5E, NTRK2, NTSR1, NUDT15, NUDT16, NUDT4, NUF2, NUP160, NUP188, NUP35, NUP58, NUSAP1, NUTF2, NWD2, OCM, ODAD4, ODC1, ODF2, OLFM2, OPN3, OPRL1, OR52N4, ORC1, ORC6, ORMDL2, OTUD7A, OTUD7B, P2RY11, PA2G4, PABPC1L, PAICS, PAK1, PAK4, PAPSS2, PAQR6, PARK7, PARP3, PARVG, PATL2, PATZ1, PBK, PBRM1, PCBP4, PCED1A, PCED1B, PCMT1, PCNA, PCP2, PCSK4, PCYOX1L, PDCL3, PDE4DIP, PDE6G, PDE7A, PDE9A, PDGFA, PDK1, PDLIM1, PDSS1, PECAM1, PELP1, PEX6, PFDN2, PFN1, PGAM1, PGK1, PGRMC1, PHB1, PHF5A, PHGDH, PHLDA2, PHLDA3, PHLPP2, PHPT1, PIGU, PIGW, PIGX, PIK3IP1, PIM3, PIMREG, PINX1, PJVK, PKM, PKMYT1, PLAAT4, PLAGL2, PLCH2, PLEK2, PLEKHG1, PLEKHG4, PLEKHG5, PLEKHO1, PLIN4, PLK1, PLK4, PLP2, PLPP1, PLPPR2, PLS1, PLXNB1, PMAIP1, PMVK, PNP, POC1A, POLD2, POLD4, POLR2E, POLR2K, POLR2L, POMP, POMT2, PPFIBP1, PPIA, PPIL1, PPM1D, PPM1N, PPP1CB, PPP1R15A, PPP1R15B, PPP1R3F, PPP2CA, PPRC1, PPT1, PPTC7, PRADC1, PRAG1, PRC1, PRDX1, PRDX4, PRDX5, PRLR, PRMT1, PRMT2, PRMT5, PRNP, PRPF19, PRPF40B, PRR11, PRSS56, PRTFDC1, PRXL2C, PSD, PSENEN, PSMA1, PSMB2, PSMB5, PSMB6, PSMC3, PSMC3IP, PSMD1, PSMD14, PSMD8, PSMD9, PSPC1, PTGER4, PTGFRN, PTGS2, PTK7, PTP4A1, PTPN14, PTPN6, PTPRF, PTPRN2, PTS, PUSL1, PWWP3A, PYCR1, QPCTL, RAB10, RAB11FIP1, RAB15, RAB1B, RAB23, RAB37, RAB3D, RAB43, RAB6B, RAB9A, RACGAP1, RAD51, RAD51AP1, RAD54L, RALA, RAMP1, RAN, RANBP1, RANGAP1, RAPGEF4, RAPGEF6, RAPH1, RASA3, RASGRF2, RASGRP2, RASGRP4, RBBP7, RBBP8, RBCK1, RBL1, RBM15, RBM20, RBPJ, RBX1, RCC1, RCCD1, RCSD1, RDH10, REEP5, REXO5, RFC4, RFTN1, RGCC, RGS10, RGS16, RGS19, RGS2, RGS6, RHBDF2, RHBDL1, RHBDL3, RIMBP3, RIN3, RNASEH2A, RNASEK, RNF145, RNF157, RNF166, RNF175, RNF212, RNF216, RNPC3, ROBO3, ROM1, ROMO1, RPL10A, RPL12, RPL26L1, RPL3, RPN1, RPRD1B, RPS15A, RPS27L, RPS6KA2, RRAD, RRM1, RRM2, RRS1, RSKR, RTL10, RTN3, RUFY4, RUMY1, RUMY2, RUMY3, RUMY4, RUNDC3A, RUVBL2, S100A11, S100Z, SAC3D1, SACK1G, SAPCD2, SATB1, SBK1, SCAMP3, SCAMP4, SCAMP5, SCARA5, SCARB1, SCML2, SCML4, SCNN1D, SDC4, SDE2, SDK2, SEC11C, SEC14L1, SEC23B, SEC61A2, SEC61B, SEC61G, SELENOH, SELENOI, SELENOK, SELENON, SELENOS, SELENOT, SEM1, SEMA4C, SEPTIN11, SERPINB8, SERPINB9, SF3B4, SFRP5, SGCB, SGK2, SGO1, SH2D2A, SH3RF3, SH3YL1, SHCBP1, SHMT2, SIAH3, SIDT2, SIGIRR, SINHCAF, SIPA1, SIRPG, SKA1, SKA2, SKA3, SLBP, SLC12A2, SLC12A9, SLC16A1, SLC16A6, SLC17A5, SLC19A2, SLC1A4, SLC1A5, SLC20A1, SLC25A13, SLC25A28, SLC25A34, SLC25A37, SLC25A45, SLC25A5, SLC25A53, SLC26A7, SLC27A1, SLC27A4, SLC29A1, SLC2A1, SLC2A13, SLC2A4RG, SLC35A2, SLC35D1, SLC36A4, SLC38A1, SLC38A2, SLC39A1, SLC39A14, SLC39A8, SLC3A2, SLC43A1, SLC43A3, SLC5A10, SLC7A1, SLC8A3, SLC8B1, SLC9A9, SLFN12L, SLIRP, SMARCA1, SMARCA2, SMARCD3, SMC1A, SMC1B, SMC2, SMC4, SMG5, SMG9, SMIM1, SMIM10L2A, SMIM30, SMIM5, SMTN, SNAPC1, SNPH, SNRPB, SNRPB2, SNRPD1, SNRPE, SNRPG, SNX12, SNX21, SORBS3, SOX12, SOX4, SPA17, SPAG1, SPAG5, SPAG7, SPATA18, SPATA31H1, SPC24, SPCS2, SPIDR, SPIN3, SPMIP4, SPON1, SPPL2A, SPTBN2, SQLE, SQSTM1, SRGAP2, SRGAP2B, SRGAP3, SRM, SRP54, SRP9, SRPK3, SRPRA, SRPRB, SSH3, SSR3, SSTR3, ST6GAL1, ST6GALNAC3, ST8SIA1, STAC3, STAG3, STARD5, STAT3, STAT4, STEAP1, STIL, STIMATE, STIP1, STK3, STMN3, STRC, STS, STT3A, SULT1A1, SULT1B1, SUOX, SURF4, SUSD3, SUSD4, SV2C, SYNCRIP, SYNE4, SYTL1, SYTL3, TAC1, TAF1A, TAF5, TAF6L, TAF9B, TAGLN2, TANK, TAX1BP3, TBC1D26, TBC1D31, TBC1D4, TBC1D8, TBCK, TBXA2R, TC2N, TEDC1, TEDC2, TENM1, TERF2IP, TERT, TESC, TESMIN, TEX30, TEX48, TFRC, TGFB1, TGFBR2, TGM5, THBS1, THEM4, THEMIS, THG1L, THNSL2, THRA, TIAM2, TICRR, TIFA, TIGAR, TIMELESS, TIMM10, TIMM17A, TIMM23, TIMM44, TIMP1, TIPE1, TIPIN, TJP2, TK1, TLCD1, TM9SF1, TMA7, TMBIM6, TMED1, TMEM108, TMEM169, TMEM178B, TMEM184A, TMEM184B, TMEM201, TMEM204, TMEM208, TMEM225B, TMEM231, TMEM237, TMEM242, TMEM272, TMEM33, TMEM35B, TMEM50A, TMEM67, TMEM68, TMEM8B, TMEM97, TMIE, TMPRSS13, TMX1, TNC, TNFAIP3, TNFRSF10B, TNFRSF12A, TNFRSF13B, TNFRSF18, TNFRSF25, TNFRSF4, TNFRSF8, TNFRSF9, TNFSF15, TNFSF4, TNK1, TNNT3, TOB1, TOE1, TOLLIP, TOP2A, TOR3A, TOX2, TP73, TPP1, TPPP, TPTEP2-CSNK1E, TPX2, TRAF1, TRAF4, TRAF5, TRAIP, TRIAP1, TRIB2, TRIM17, TRIM2, TRIM28, TRIM45, TRIM6, TRIM73, TRIP10, TRIP13, TRMT112, TRMT6, TROAP, TRPC1, TSC22D3, TSG101, TSLIG3B, TSPAN11, TSPAN32, TSPAN33, TSPOAP1, TTBK1, TTC33, TTC39B, TTF2, TTI2, TTK, TTLL3, TTN, TUBA1A, TUBA1B, TUBA1C, TUBB1, TUBB4B, TUBG1, TULP3, TWIST1, TXK, TXNDC5, TYMS, UBAP2L, UBASH3B, UBB, UBE2A, UBE2C, UBE2M, UBE2N, UBE2QL1, UBE2S, UBE2T, UBL5, UBQLN2, UBR3, UBXN10, UCK2, UHRF1, ULBP1, ULBP2, ULK2, UNC93B1, UNG, UQCRQ, USP12, USP14, USP31, UTP11, VAMP5, VANGL2, VASH1, VBP1, VCAM1, VCP, VDAC1, VDR, VIM, VLDLR, VMAC, VMO1, VNN2, VPS9D1, VSIG2, VSIR, VWA5A, WARS2, WBP11, WBP4, WDR19, WDR47, WDR54, WDR62, WDR88, WNT10B, WSB1, XIRP1, XPO5, YARS2, YBEY, YBX1, YBX3, YIF1A, YIPF6, YPEL3, YRDC, YWHAE, YWHAG, ZBED2, ZBTB10, ZBTB11, ZBTB14, ZBTB21, ZBTB42, ZBTB46, ZCCHC18, ZDHHC11B, ZFP41, ZFP69, ZFP90, ZMAT1, ZMAT3, ZMPSTE24, ZNF101, ZNF135, ZNF165, ZNF177, ZNF182, ZNF185, ZNF239, ZNF251, ZNF285, ZNF341, ZNF362, ZNF367, ZNF391, ZNF404, ZNF460, ZNF467, ZNF469, ZNF470, ZNF483, ZNF496, ZNF497, ZNF514, ZNF528, ZNF541, ZNF547, ZNF559-ZNF177, ZNF572, ZNF575, ZNF585B, ZNF606, ZNF641, ZNF662, ZNF665, ZNF695, ZNF704, ZNF717, ZNF792, ZNF80, ZNF821, ZNF83, ZNF831, ZNF846, ZNF853, ZNF883, ZNRF1, ZSCAN30, ZSCAN5A, ZWINT, ZYX

Column: Table_2.XLS-DeSeq-Gene_name
Caption: IL17F and is considered a signature transcription factor of these cells (Crome et al., **2**)  Click here for additional data file
Genes (1757): AACS, ABCA10, ABCC4, ABHD1, ABI2, ABRACL, ABTB1, ABTB2, ACBD7, ACCS, ACE, ACKR3, ACO2, ACRV1, ACSL6, ACSM3, ACTL6A, ACTN4, ADAMTS13, ADAMTS7, ADCY4, ADGRB1, ADGRE1, ADGRE5, ADGRL1, ADI1, ADTRP, AEBP1, AEN, AFAP1L2, AFF3, AFG2A, AGBL2, AGMAT, AGPAT4, AGPAT5, AHCY, AHI1, AHNAK, AHR, AIFM2, AIFM3, AIMP2, AK5, AK6, AKAP7, ALCAM, ALG1L2, ALOX15B, ALS2CL, ALYREF, AMD1, AMN, AMPD3, AMY2B, AMZ1, ANK2, ANKAR, ANKRD1, ANKRD24, ANKRD31, ANKRD33B, ANKRD42, ANKRD55, ANKRD6, ANLN, ANO9, ANP32E, ANTXR1, ANXA2R, ANXA5, APBA2, APBB3, APOBEC3A, APOBEC3B, APOBR, APOD, APOO, ARAP3, AREG, ARHGAP18, ARHGAP20, ARHGAP4, ARHGDIA, ARHGEF25, ARHGEF6, ARL6, ARL6IP1, ARL6IP6, ARL8B, ARMC2, ARMC6, ARMCX1, ARMH1, ARPP19, ARRB1, ARRDC3, ARRDC5, ARSG, ASB13, ASCC1, ASCC3, ASF1B, ASPM, ASS1, ATAD1, ATAD2, ATAD3A, ATAD5, ATF3, ATF7IP2, ATG9B, ATP13A3, ATP1A1, ATP1B1, ATP1B3, ATP2A2, ATP5F1B, ATP5MC3, ATP5MK, ATP5PF, ATP6V0C, ATP6V1E1, ATP6V1E2, ATP7A, ATP8A1, ATP8A2, ATP8B3, AURKA, AURKB, B3GNT2, B4GALNT2, B9D2, BACC1, BASP1, BATF3, BAX, BBC3, BCAP29, BCAR3, BCAT1, BCL2L1, BCL2L2-PABPN1, BEND5, BEX3, BHLHE40, BIN2, BIRC5, BLOC1S1, BLOC1S2, BLTP3B, BMAL2, BORCS7, BPNT2, BRCA1, BRCA2, BRI3BP, BRIP1, BSG, BTBD3, BTBD8, BTLA, BUB1, BUB1B, BYSL, BZW1, C10orf105, C12orf57, C16orf86, C17orf100, C17orf107, C17orf67, C19orf53, C1GALT1C1, C1QTNF6, C1R, C1RL, C2orf92, C3orf18, C3orf52, C5orf15, C9orf40, CA6, CAB39L, CACNA1F, CACNA1H, CACNA1I, CALCOCO1, CALD1, CALU, CAMK1, CAMKV, CAPN3, CAPN5, CAPRIN1, CAPS, CARF, CARMIL1, CARNS1, CASTOR1, CATSPERE, CAV1, CAVIN3, CBS, CBX4, CCDC124, CCDC141, CCDC150, CCDC159, CCDC167, CCDC184, CCDC188, CCDC40, CCDC47, CCDC69, CCDC86, CCDC9B, CCL17, CCL19, CCNA2, CCNB1, CCNB2, CCNE1, CCNE2, CCNF, CCR2, CCR3, CCR4, CCR6, CCT2, CCT5, CCT7, CD101, CD109, CD151, CD200, CD248, CD320, CD40LG, CD48, CD55, CD59, CD69, CD7, CD70, CD83, CDC14A, CDC20, CDC25A, CDC25B, CDC42EP1, CDC45, CDC50A, CDC6, CDCA2, CDCA3, CDCA5, CDCA8, CDH23, CDH24, CDHR1, CDHR3, CDIP1, CDK1, CDK2, CDK2AP1, CDK2AP2, CDK4, CDK6, CDKN2B, CDKN3, CDNF, CDRT4, CDT1, CDYL2, CEACAM4, CEND1, CENPA, CENPE, CENPF, CENPH, CENPM, CENPN, CENPP, CEP112, CEP152, CEP97, CFAP119, CFAP20, CFAP70, CFAP91, CFP, CHAC2, CHAF1A, CHCHD1, CHCHD2, CHCHD3, CHDH, CHEK1, CHN1, CHPF, CHRNA5, CHRNA6, CHST7, CIAO2B, CIITA, CILK1, CIMAP3, CISD2, CIT, CKAP2L, CKAP4, CKLF, CKS1B, CKS2, CLC, CLCN5, CLDN12, CLDN7, CLEC17A, CLEC6A, CLMB, CLN6, CLPB, CLPTM1, CLSPN, CMC2, CMTM6, CMTM8, CNIH2, CNN2, CNTF, COA7, COCH, COG4, COL15A1, COL18A1, COL6A2, COLQ, COMTD1, COPB1, COPS9, COX17, COX5A, COX6A1, COX6C, COX7A2, COX7B, COX8A, COXFA4, CPM, CPNE2, CPQ, CR2, CRADD, CREM, CRIP1, CRIP2, CRY1, CRYGS, CSE1L, CSF1, CSF2, CSPG5, CSRNP1, CTNNA1, CTNNAL1, CTNNB1, CTPS1, CTPS2, CUBN, CXCL12, CXCR4, CYB561D2, CYB5B, CYBC1, CYC1, CYCS, CYGB, CYP1A1, CYP1B1, CYP20A1, CYP27B1, CYP2D6, CYSTM1, CYTH2, CYTH4, CYTL1, D2HGDH, DAD1, DAPK2, DAZL, DBI, DBN1, DBNDD2, DCBLD1, DCHS1, DCP1A, DCT, DCTN6, DCTPP1, DDAH2, DDIAS, DDIT4, DDR2, DDX21, DDX39A, DEF6, DENND4A, DERL3, DHCR24, DHFR, DHRS3, DHRS7B, DHX16, DIAPH3, DIP2A, DIPK1C, DLEC1, DLGAP5, DMAC2, DMD, DMRTA1, DMRTC1, DMRTC1B, DNA2, DNAAF19, DNAJA1, DNAJB9, DNAJC1, DNAJC12, DNAJC3, DNAJC4, DNAJC6, DNER, DNHD1, DOHH, DOLPP1, DONSON, DPEP2, DPH3, DPM3, DPP3, DPY19L1, DRC11, DRD2, DSEL, DTD1, DTYMK, DUS3L, DUSP4, DYNC2I2, DYNLRB1, DYRK2, DYRK3, E2F1, E2F2, E2F3, E2F7, E2F8, EBI3, EBP, ECE2, ECEL1, ECHDC2, ECI1, ECT2, EDA2R, EDAR, EDEM1, EEF1A2, EEF1E1, EEIG1, EFEMP2, EIF1, EIF1B, EIF4A3, EIF4E, EIF4EBP1, EIF5A, EIF5A2, ELAC1, ELAVL1, ELOB, ELOC, EMC7, EME1, EML1, EMP3, ENG, ENGASE, ENO1, ENO2, ENPP1, ENSA, ENTPD7, ENY2, EPB41L1, EPG5, EPHA1, EPHB4, EPHX2, EPPK1, ERBB3, ERCC6L, ERG28, ERH, ERP27, ERV3-1, ERVH48-1, ESCO2, ESPL1, ESPN, ETFA, ETNK2, ETV2, EVA1B, EVI5, EXD3, EXO1, EXTL2, EZR, F2RL1, FADS2, FAF2, FAH, FAM111B, FAM117A, FAM177A1, FAM184A, FANCA, FANCC, FANCI, FASN, FBLN5, FBP1, FBXL17, FBXL22, FBXO39, FBXO41, FBXO44, FBXO5, FCGBP, FCGR2B, FCMR, FCRL3, FDFT1, FDX2, FDXR, FEN1, FERMT2, FEZ1, FHL3, FLNA, FLVCR2, FMC1-LUC7L2, FMNL3, FMO4, FNBP1L, FNDC9, FNIP1, FOS, FOSL2, FOXM1, FOXRED2, FPGT-TNNI3K, FRMD6, FSIP1, FUNDC2, FXYD7, FZD2, FZD5, G0S2, G3BP2, GABARAP, GABBR1, GAD1, GADD45B, GAL3ST4, GALC, GALNT12, GALR2, GAPDH, GAR1, GARNL3, GAS2L3, GATA2, GBE1, GCNA, GCNT2, GDPD5, GEM, GET3, GFM1, GFOD1, GFPT1, GGH, GIMAP1-GIMAP5, GIMAP5, GIMAP7, GIMAP8, GINS1, GINS2, GINS3, GINS4, GLB1L2, GLI4, GLS, GMNN, GNG2, GNG4, GNG5, GNG7, GNGT2, GOLGA8M, GON7, GOT1, GOT2, GP5, GPA33, GPC1, GPC2, GPC3, GPC5, GPHN, GPN3, GPR137, GPR146, GPR155, GPR161, GPR183, GPR65, GPRASP1, GPRIN3, GPT, GPT2, GPX4, GRAMD1B, GRAP, GRAPL, GRB7, GRIN1, GRIN3B, GRM2, GRPEL1, GSAP, GSDMA, GSN, GSPT1, GSTM2, GTF2A2, GTF2IRD1, GTSE1, GTSF1L, GUCA1B, H1-0, H1-10, H1-2, H2AC13, H2AC19, H2AC25, H2AC8, H2AX, H2AZ2, H2BC11, H2BC12, H2BC13, H2BC21, H2BC5, H2BC9, H3-3B, H3C10, H3C4, H4C8, H4C9, HACD3, HACD4, HAP1, HBS1L, HDAC10, HDAC2, HEG1, HELLS, HEMK2, HES1, HES4, HEXD, HFE, HIGD1A, HINT2, HIPK1, HIVEP1, HJURP, HLA-DMA, HLA-DMB, HLA-DOA, HLA-DPB1, HLF, HMCN1, HMGB2, HMGB3, HMGCS1, HMGN2, HMGN3, HMGN5, HMMR, HMSD, HNRNPAB, HNRNPUL1, HOXA7, HOXB3, HROB, HS3ST1, HS3ST3B1, HSD17B12, HSF2, HSF2BP, HSPA13, HSPA4, HSPA5, HSPA9, HSPBP1, HSPD1, HSPE1, HUWE1, HYI, HYLS1, ICA1L, ICAM1, ICMT, ID3, IDUA, IER3IP1, IER5, IFT56, IFT81, IGF1, IGLON5, IGSF3, IGSF9B, IKBIP, IKBKE, IL10, IL10RA, IL12RB2, IL16, IL17A, IL17F, IL21, IL22, IL23A, IL23R, IL2RA, IL3, IL4I1, ILF2, IMPDH1, IMPG2, INA, INCA1, INCENP, INO80C, INO80E, IPO11, IPO4, IPO5, IPO7, IQGAP3, IRX3, ISOC1, ITGA6, ITGAV, ITM2C, ITPR1, ITSN1, IVNS1ABP, JAG1, JUN, JUNB, JUND, KANK3, KATNAL1, KBTBD8, KCNA2, KCNA3, KCNAB3, KCNH1, KCNMB4, KCNQ1, KCTD3, KDELR2, KDF1, KDM6B, KDM7A, KDSR, KIF11, KIF14, KIF15, KIF18A, KIF18B, KIF1A, KIF20A, KIF20B, KIF21A, KIF23, KIF24, KIF27, KIF2C, KIF4A, KIFAP3, KIFC1, KLF2, KLF6, KLF9, KLHL22, KLHL3, KLHL34, KNL1, KPNA2, KRCC1, KRT10, KRT7, KRT79, KRTCAP2, KSR1, L3MBTL1, LACTB2, LAGE3, LAMA3, LAMC3, LAMTOR5, LARP1B, LARP4, LARS2, LASP1NB, LAX1, LDHA, LDHD, LDLRAP1, LGALS9, LHFPL6, LIME1, LIMS2, LIN52, LIN9, LINGO3, LMAN1, LMBR1, LMNA, LMNB2, LMNTD2, LMO7, LONP1, LPAR2, LPAR6, LPIN3, LRP11, LRRC2, LRRC20, LRRC45, LRRC59, LRRN2, LSM3, LSM4, LSM5, LSM6, LSMEM1, LTAP1, LTB4R2, LTF, LYPD3, LYRM9, LYST, LZTS3, MAD2L1, MAFG, MAGOH, MAL, MAN2B2, MANF, MAP10, MAP1A, MAP2K6, MAP4K1, MAPK11, MAPK13, MAPK1IP1L, MAST2, MAST4, MASTL, MATK, MB21D2, MC1R, MCM10, MCM2, MCM4, MCM5, MCM6, MCM7, MCUR1, MDK, MDM2, MED10, MEF2D, MEGF6, MELK, METAP1D, METRNL, MGA, MICALL2, MICOS10, MID1IP1, MIEN1, MIF, MIX23, MKI67, MKX, MMGT1, MMP25, MMP28, MMRN2, MNAT1, MOB1B, MOK, MORN2, MPC2, MPDU1, MRC2, MROH6, MRPL11, MRPL12, MRPL15, MRPL16, MRPL37, MRPL49, MRPL51, MRPL54, MRPS6, MS4A14, MSL3, MST1, MT-CO1, MT-ND3, MT1F, MT1G, MT2A, MTCL1, MTCL2, MTHFD1, MTHFD1L, MTPAP, MTSS1, MTSS2, MXD4, MXRA8, MYADM, MYBL2, MYC, MYDGF, MYL5, MYL6, MYLK2, MYO10, MYO1D, MYO1G, MYO7B, MYOM1, MZT1, NAA15, NAA38, NABP1, NABP2, NANP, NAPA, NAXE, NBDY, NBEAL2, NCAPG, NCAPG2, NCF4, NCOR2, NCR3LG1, NCS1, NDC80, NDFIP1, NDFIP2, NDRG2, NDUFA1, NDUFA13, NDUFA2, NDUFAB1, NDUFAF8, NDUFS1, NDUFV2, NECTIN3, NEIL2, NEIL3, NEK11, NEK2, NEK3, NEMP1, NEU1, NFE2L1, NFKB1, NFKB2, NFKBIB, NHLRC3, NHP2, NICOL1, NINJ1, NKD2, NKX3-1, NLRC3, NLRP1, NME1, NME1-NME2, NME4, NMRK1, NMT2, NOCT, NOD1, NOG, NOM1, NOP10, NOP53, NOP56, NOS3, NOXA1, NPAS2, NPC2, NPM1, NPR2, NPTX1, NR1I2, NR4A2, NR4A3, NR6A1, NRAS, NRIP3, NRM, NSMF, NSUN6, NT5E, NTRK2, NTSR1, NUDT15, NUDT16, NUDT4, NUF2, NUP160, NUP188, NUP35, NUP58, NUSAP1, NUTF2, NWD2, OCM, ODAD4, ODC1, ODF2, OLFM2, OPN3, OPRL1, OR52N4, ORC1, ORC6, ORMDL2, OTUD7A, OTUD7B, P2RY11, PA2G4, PABPC1L, PAICS, PAK1, PAK4, PALM2AKAP2, PAPSS2, PAQR6, PARK7, PARP3, PARVG, PATL2, PATZ1, PBK, PBRM1, PCBP4, PCED1A, PCED1B, PCMT1, PCMTD2, PCNA, PCP2, PCSK4, PCYOX1L, PDCL3, PDE4DIP, PDE6G, PDE7A, PDE9A, PDGFA, PDK1, PDLIM1, PDSS1, PECAM1, PELP1, PEX6, PFDN2, PFDN6, PFN1, PGAM1, PGK1, PGRMC1, PHB1, PHF5A, PHGDH, PHLDA2, PHLDA3, PHLPP2, PHPT1, PIGU, PIGW, PIGX, PIK3IP1, PIM3, PIMREG, PINX1, PJVK, PKM, PKMYT1, PLAAT4, PLAGL2, PLCH2, PLEK2, PLEKHG1, PLEKHG4, PLEKHG5, PLEKHO1, PLIN4, PLK1, PLK4, PLP2, PLPP1, PLPPR2, PLS1, PLXNB1, PMAIP1, PMVK, PNP, POC1A, POLD2, POLD4, POLR2E, POLR2K, POLR2L, POMP, POMT2, PPFIBP1, PPIA, PPIL1, PPM1D, PPM1N, PPP1CB, PPP1R15A, PPP1R15B, PPP1R3F, PPP2CA, PPRC1, PPT1, PPTC7, PRADC1, PRAG1, PRC1, PRDX1, PRDX4, PRDX5, PRLR, PRMT1, PRMT2, PRMT5, PRNP, PRPF19, PRPF40B, PRR11, PRSS56, PRTFDC1, PRXL2C, PSD, PSENEN, PSMA1, PSMB2, PSMB5, PSMB6, PSMC3, PSMC3IP, PSMD1, PSMD14, PSMD8, PSMD9, PSPC1, PTGER4, PTGFRN, PTGS2, PTK7, PTP4A1, PTPN14, PTPN6, PTPRF, PTPRN2, PTS, PUSL1, PYCR1, QPCTL, RAB10, RAB11FIP1, RAB15, RAB1B, RAB23, RAB37, RAB3D, RAB43, RAB6B, RAB9A, RACGAP1, RAD51, RAD51AP1, RAD54L, RALA, RAMP1, RAN, RANBP1, RANGAP1, RAPGEF4, RAPGEF6, RAPH1, RASA3, RASGRF2, RASGRP2, RASGRP4, RBBP7, RBBP8, RBCK1, RBL1, RBM15, RBM20, RBPJ, RBX1, RCC1, RCCD1, RCSD1, RDH10, REEP5, RFC4, RFTN1, RGCC, RGL2, RGS10, RGS16, RGS19, RGS2, RGS6, RHBDF2, RHBDL1, RHBDL3, RIMBP3, RIN3, RNASEH2A, RNASEK, RNF145, RNF157, RNF166, RNF175, RNF212, RNF216, RNPC3, ROBO3, ROM1, ROMO1, RPL10A, RPL12, RPL26L1, RPL3, RPN1, RPRD1B, RPS15A, RPS27L, RPS6KA2, RRAD, RRM1, RRM2, RRS1, RSKR, RTL10, RTN3, RUFY4, RUMY1, RUMY2, RUMY3, RUMY4, RUNDC3A, RUVBL2, S100A11, S100Z, SAC3D1, SACK1G, SAPCD2, SATB1, SBK1, SCAMP3, SCAMP4, SCAMP5, SCARA5, SCARB1, SCML2, SCML4, SCNN1D, SDC4, SDE2, SDK2, SEC11C, SEC14L1, SEC23B, SEC61A2, SEC61B, SEC61G, SELENOH, SELENOI, SELENOK, SELENON, SELENOS, SELENOT, SEM1, SEMA4C, SEPTIN11, SERPINB8, SERPINB9, SF3B4, SFRP5, SGCB, SGK2, SGO1, SH2D2A, SH3RF3, SH3YL1, SHCBP1, SHMT2, SIAH3, SIDT2, SIGIRR, SINHCAF, SIPA1, SIRPG, SKA1, SKA2, SKA3, SLBP, SLC12A2, SLC12A9, SLC16A1, SLC16A6, SLC17A5, SLC19A2, SLC1A4, SLC1A5, SLC20A1, SLC25A13, SLC25A28, SLC25A34, SLC25A37, SLC25A45, SLC25A5, SLC25A53, SLC26A7, SLC27A1, SLC27A4, SLC29A1, SLC2A1, SLC2A13, SLC2A4RG, SLC35A2, SLC35D1, SLC36A4, SLC38A1, SLC38A2, SLC39A1, SLC39A14, SLC39A8, SLC3A2, SLC43A1, SLC43A3, SLC5A10, SLC67A1, SLC7A1, SLC8A3, SLC8B1, SLC9A9, SLFN12L, SLIRP, SMARCA1, SMARCA2, SMARCD3, SMC1A, SMC1B, SMC2, SMC4, SMG5, SMG9, SMIM1, SMIM10L2A, SMIM30, SMIM5, SMN2, SMTN, SNAPC1, SNPH, SNRPB, SNRPB2, SNRPD1, SNRPE, SNRPG, SNX12, SNX21, SORBS3, SOX12, SOX4, SPA17, SPAG1, SPAG5, SPAG7, SPATA18, SPATA31H1, SPC24, SPC25, SPCS2, SPIDR, SPIN3, SPMIP4, SPON1, SPPL2A, SPTBN2, SQLE, SQSTM1, SRGAP2, SRGAP2B, SRGAP3, SRM, SRP54, SRP9, SRPK3, SRPRA, SRPRB, SSH3, SSR3, SSTR3, ST6GAL1, ST6GALNAC3, ST8SIA1, STAC3, STAG3, STARD5, STAT3, STAT4, STEAP1, STIL, STIMATE, STIP1, STK3, STMN3, STRC, STS, STT3A, SULT1A1, SULT1B1, SUOX, SURF4, SUSD3, SUSD4, SV2C, SYNCRIP, SYNE4, SYTL1, SYTL3, TAC1, TAF1A, TAF5, TAF6L, TAF9B, TAGLN2, TANK, TAX1BP3, TBC1D26, TBC1D31, TBC1D4, TBC1D8, TBCK, TBXA2R, TC2N, TEDC1, TEDC2, TENM1, TERF2IP, TERT, TESC, TESMIN, TEX30, TFPT, TFRC, TGFB1, TGFBR2, TGM5, THBS1, THEM4, THEMIS, THG1L, THNSL2, THRA, TIAM2, TICRR, TIFA, TIGAR, TIMELESS, TIMM10, TIMM17A, TIMM23, TIMM44, TIMP1, TIPE1, TIPIN, TJP2, TK1, TLCD1, TM9SF1, TMA7, TMBIM6, TMED1, TMEM108, TMEM169, TMEM178B, TMEM184A, TMEM184B, TMEM201, TMEM204, TMEM208, TMEM225B, TMEM231, TMEM237, TMEM242, TMEM272, TMEM33, TMEM35B, TMEM50A, TMEM67, TMEM68, TMEM8B, TMEM97, TMIE, TMPRSS13, TMX1, TNC, TNFAIP3, TNFRSF10B, TNFRSF12A, TNFRSF13B, TNFRSF18, TNFRSF25, TNFRSF4, TNFRSF8, TNFRSF9, TNFSF15, TNFSF4, TNK1, TNNT3, TNXB, TOB1, TOE1, TOLLIP, TOP2A, TOR3A, TOX2, TP73, TPP1, TPPP, TPX2, TRAF1, TRAF4, TRAF5, TRAIP, TRIAP1, TRIB2, TRIM17, TRIM2, TRIM28, TRIM45, TRIM6, TRIM73, TRIP10, TRIP13, TRMT112, TRMT6, TROAP, TRPC1, TSC22D3, TSG101, TSLIG3B, TSPAN11, TSPAN32, TSPAN33, TSPOAP1, TTBK1, TTC33, TTC39B, TTF2, TTI2, TTK, TTLL3, TTN, TUBA1A, TUBA1B, TUBA1C, TUBB1, TUBB4B, TUBG1, TULP3, TWIST1, TXK, TXNDC5, TYMS, UBAP2L, UBASH3B, UBB, UBE2A, UBE2C, UBE2M, UBE2N, UBE2QL1, UBE2S, UBE2T, UBL5, UBQLN2, UBR3, UBXN10, UCK2, UHRF1, ULBP1, ULBP2, ULK2, UNC93B1, UNG, UQCRQ, USP12, USP14, USP31, UTP11, VAMP5, VANGL2, VARS1, VASH1, VBP1, VCAM1, VCP, VDAC1, VDR, VIM, VLDLR, VMAC, VMO1, VNN2, VPS9D1, VSIG2, VSIR, VWA5A, WARS2, WBP11, WBP4, WDR19, WDR47, WDR54, WDR62, WDR88, WNT10B, WSB1, XIRP1, XPO5, YARS2, YBEY, YBX1, YBX3, YIF1A, YIPF6, YPEL3, YRDC, YWHAE, YWHAG, ZBED2, ZBTB10, ZBTB11, ZBTB14, ZBTB21, ZBTB42, ZBTB46, ZCCHC18, ZDHHC11B, ZFP41, ZFP69, ZFP90, ZMAT1, ZMAT3, ZMPSTE24, ZNF101, ZNF117, ZNF135, ZNF165, ZNF177, ZNF182, ZNF185, ZNF239, ZNF251, ZNF285, ZNF341, ZNF362, ZNF367, ZNF391, ZNF404, ZNF460, ZNF467, ZNF469, ZNF470, ZNF483, ZNF496, ZNF497, ZNF514, ZNF528, ZNF541, ZNF547, ZNF559-ZNF177, ZNF572, ZNF575, ZNF585B, ZNF606, ZNF641, ZNF662, ZNF665, ZNF695, ZNF704, ZNF717, ZNF792, ZNF80, ZNF821, ZNF83, ZNF831, ZNF846, ZNF853, ZNF883, ZNRF1, ZSCAN30, ZSCAN5A, ZWINT, ZYX
